Paper: PMC10778363
Gene lists read by software from the paper's tables and supplementary files (Rummagene). Names were converted to human gene symbols, whatever the organism studied; row order is not kept.

Column: cells-13-00103.nxml--Autophagic_Step
Genes (12): CHMP1A EPG5 AMBRA1 PIK3R4 ATG12 MAP1LC3A WIPI2 VPS4A VPS35 ATG5 SNX14 NBR1
